Source: Rummagene, which extracts columns of genes from supplementary tables. Genes are given as human symbols even where the study used another organism, and not in the table's order.

Genes (5): ACTA2, ACTB, COL1A1, KDM4D, VIM
Column: mmc1.docx-1-Gene
Caption: Supplementary material

Genes (23): CCL5, CD40, CD86, CTSK, CXCL8, IKBKE, IKBKG, IL6, IRAK4, IRF3, IRF5, IRF7, KDM4D, MAP2K6, MAP3K8, MYD88, RELA, TBK1, TLR1, TLR3, TLR4, TOLLIP, TRAF6
Column: mmc1.docx-7-Symbol
Caption: Supplementary material

Genes (54): A2M, ABTB3, AHSG, ALB, ALDOB, APOA1, APOA2, APOH, APOL3, B3GALNT2, CCL2, CCL3, CCL5, CD40, CD86, CIAPIN1, CPSF4L, CST2, CTLA4, GBP4, GZMA, IKBKE, IL33, IL6, IRF3, IRF7, KDM4D, MAP2K6, MAP3K8, MMP9, MYD88, NFIB, NR5A2, OASL, PMEPA1, PRDX3, RELA, RRAD, SLAMF8, SPP1, TLR1, TLR2, TLR3, TLR4, TMC8, TMEM233, TNFRSF9, TOLLIP, TRAF6, UBTFL1, UNC5B, USF1, XAF1, ZC3HAV1
Column: mmc1.docx-8-Symbol
Caption: Supplementary material

Genes (56): ACTN2, ADAMTS3, AIM2, ALOX5AP, CASZ1, CCL20, CD28, CFAP69, CHN2, CSF1R, CST1, CTSK, CXCL8, CYB5R2, CYP3A7, DMRTC1, E2F5, ETV1, FPR3, GBP5, H2BC21, HLA-DOA, IFI44, IFIT2, IL23A, IRAK4, IRF5, KCNN1, KYNU, LCE2C, LHX3, LOXL3, LPAR2, MAPK1, MAPK13, MAPK3, MGAT4C, NCF2, PI3, PRR35, PRSS35, PTPN5, RAB20, RAC1, RIPOR3, RTP4, SCG5, SLC1A3, SUN5, TBK1, TNFSF15, TRAF3, TTR, TXK, ZNF316, ZP1
Column: mmc1.docx-8-Symbol_1
Caption: Supplementary material

Paper: PMC6354657
